Paper: PMC7583603
Source: Rummagene, which extracts columns of genes from supplementary tables. Genes are given as human symbols even where the study used another organism, and not in the table's order.

Column: v1.xml-Table_1-Gene_Symbol
Genes (44): EPHA3, MYLK, MAPKAPK3, PKN1, MERTK, LATS2, SRC, CDK6, BMPR1B, CDK9, EGFR, MAPK15, ROR1, BMPR1A, DYRK1A, MAPKAPK2, CAMKK2, DDR1, CDK8, STK39, PRKDC, SNRK, CDKL5, DAPK3, GSK3B, PAK2, AKT1, TAF1, CDK7, MAPK1, TNK2, PRKCA, MAPK8, PRKAA1, GAK, STK17B, MAP4K1, NLK, RNASEL, CDK11B, CLK2, PINK1, MAP2K4, PAK6

Column: v1.xml-Table_2-Gene_Symbol
Genes (22): PPP1CA, PGAM5, CDC25B, SYNJ1, PTEN, PPP2CB, PTPN11, PPP4C, PMM2, PTPRM, CDC25A, CTDSP2, INPP5A, MINPP1, PPP1CB, INPP4B, PPM1K, INPP5D, PTPRR, PPP1CC, PTPN21, PHLPP1
